Paper: PMC13759353
Gene lists read by software from the paper's tables and supplementary files (Rummagene). Names were converted to human gene symbols, whatever the organism studied; row order is not kept.

Column: Supplementary_file_2.docx-7-Association_model
Genes (7): GPANK1 F3 PRB3 F5 F2 BAG6 C6orf47
